Paper: PMC8416370
Gene lists read by software from the paper's tables and supplementary files (Rummagene). Names were converted to human gene symbols, whatever the organism studied; row order is not kept.

Column: BMRI2021-5955343.nxml--Pathway
Caption: the TGF-beta signaling pathway. The regulated results of the common genes are shown in **Table 4**  The regulated results of the common genesMAPK signaling pathwayDUSP4EGFREREGMAP3K20NF-kappa B signaling pathwayBIRC3TRIM25TAB3PLAUIL1Bp53 signaling pathwayCDKN1ATGF-beta signaling pathwayID1ID4
Genes (12): BIRC3 CDKN1A DUSP4 EGFR EREG ID1 ID4 IL1B MAP3K20 PLAU TAB3 TRIM25
